Paper: PMC7612139 (part 1 of 3)
Gene lists read by software from the paper's tables and supplementary files (Rummagene). Names were converted to human gene symbols, whatever the organism studied; row order is not kept.

Column: EMS137571-supplement-Table_S4.xlsx-Table_S4A-Unnamed_3
Caption: target and Tagmentation (CUT&Tag) in VitD or carrier treated cells (Extended Data Fig.8a and **Table S4**)
Genes (1752): SPATA31F3 DAP TMEM170A ADTRP IRX1 FSCB TTC39A SH3BGRL SLC35F3 RGS12 FOXJ1 SH3BP4 SLC15A4 LIMD1 RGS20 AICDA IDO2 DUT COPS2 SATB2 CUX1 SHISA2 KCNG1 KDM4B PGAP4 STK38 RAB11FIP4 PDXK ILDR2 OPLAH ZNF331 FOXQ1 MATK PRL PHF11 EPHA8 PGRMC2 CCDC88C NTRK3 CCL25 ERC2 PTPN14 SPATA31D1 ACADS EEA1 MOCS1 GYPC PIK3R1 PCLO ZSWIM6 SLC11A2 CYP26B1 SPATA6 KSR1 OAS1 NOPCHAP1 PRDM1 SLC16A7 SCAMP5 CORO2B TMCC3 KCNN2 MACROH2A1 AMD1 KCMF1 CCN5 DENND2D PPP1R9A FADS6 ADCY8 APOO SNRPN SFXN4 ETNPPL ESRRB GABBR2 RPS29 RFT1 AQP3 ROBO2 CD28 TTN DPEP2 JPH2 EEIG2 ACTR6 IKZF1 GUCY2F UPRT LMX1B PITPNC1 ATP11B PLS1 FAM194C OXNAD1 TBC1D20 ZXDB TRIP11 PPFIA2 DNAJC18 TMOD1 RHBDD1 PREP KEL DDIT4 CCDC68 NXPH4 CD226 IFI44 CC2D2B HYAL2 CRYZL2P-SEC16B RPAP3 OTUD7A NUDT18 C10orf90 GLIS1 TRIP13 NEU3 MFSD2A POM121L12 REEP5 BTBD3 ELOA2 PLXNC1 ADAMTSL3 QTGAL PLEC MAOA APBA2 TGOLN2 MRTFA TLCD4-RWDD3 AP1B1 PLEKHG6 TNFSF4 RBM24 TSLIG3B NSUN6 SSH2 PCDHB9 HTRA1 COMMD5 RSPO4 ARSG EIF4E JADE1 SERPINB7 ACP6 NUDT7 ZNF568 SLAMF8 MROH9 TSN UGP2 YWHAQ ZNF585B GABRB1 ATP4B FOXRED1 FGF3 DDX18 SNTG1 KCTD18 ZNF496 TBC1D21 H1-4 MRPS30 CYTH4 PJA1 TAMM41 APOC2 ADGRL2 ZNF362 SLC3A2 GADL1 RSPO3 N4BP2L1 NOBOX DNAH6 TOGARAM2 NPAS2 CD109 CSNK2A1 ACP5 DAB1 ANGPTL3 PRKAG2 ADAM19 CCM2L SLCO4C1 CCDC185 P2RY11 SOX2 AKNA AAR2 ULK1 ANO2 C17orf58 GPT2 IL15RA PSD2 TMEM178A MMUT INTU GDAP2 MBL2 TMEM37 PLXNB2 IL4I1 TRAPPC9 HSBP1L1 HINT2 MMEL1 CCR7 EXOC6 KCNF1 FES CDH8 TRAP1 HACD4 SLC24A2 COX5A ANO3 FBXO28 CACNA1I DACT1 ANK3 WDR59 DDX11 PPFIA1 SYF2 LYNX1 PRKCE FAM3C PHLDA2 EPB41 FBLN7 NFIB VPS13A ENPEP RNF213 DLX2 DCUN1D4 IL10 MSL1 DRP2 CUL1 SNX10 FGF1 ACO1 RAB5C NTRK2 LVRN SLC10A1 OR2AT4 ATOH7 NIPAL3 DCAF4 NR2F1 LRRC4C TLCD5 WSCD1 GARIN6 POMGNT1 TINAG CELF1 LRRC38 ARSA WWOX RAB34 FBLN5 TAGLN2 CCNI ATF7IP2 JAKMIP1 KCNQ5 DDX39A RASL11B RAB32 GIMAP8 CAMKMT BANF2 KATNB1 ITGA11 DET1 NPHP1 AJAP1 CHST8 OR10S1 LIPK CTXN3 SLC25A26 PRDM13 SMCO2 MICAL2 ELFN1 DMBX1 PPP1R1C COL11A1 RLF ZFYVE28 PPP1R2 FYCO1 NDUFB2 TFE3 CYB5D2 BEAN1 TMEM132E SFN TEX10 GAS7 GPER1 LRGUK B4GALNT2 C2orf72 RFTN1 TRIM35 ITM2C SLC35H1 UNC45A STK39 MUSK ERICH4 ANKRD7 LRRC8D JPT2 SMPD3 TMEM120B TNRC6C RHOA CMTM7 ARHGEF28 MAN2A1 RUNX1T1 ZNF804A ANAPC7 KAZN SECISBP2L TBXAS1 NIBAN1 EHF CIB1 CDH13 ROR2 PTDSS1 STRBP CDYL CPQ NFKBIA GPATCH8 PDP1 FKBP7 SLC25A23 CNTNAP2 SFXN1 NUDCD3 POMGNT2 ERG ZMYND11 CCNY ZNF208 PDE6B DUSP8 MEI4 KRT85 PARP1 GNA13 CEACAM16 SAA1 TMEM255A FXYD6 NF2 OPN4 ARPC1A CISH DSCAML1 RYR2 TGIF2LX BMP15 ULK4 ZNF423 CCND3 ADAMTS2 CSNK1G1 THSD7B ACOT11 MYO1B SOS1 SS18 OSBPL1A FMNL2 AACS SLC22A8 MLN FSAF1 TPRA1 NXPE1 PRKD1 CCDC7 NTN1 KMT5C MRPS28 CDH11 ZNF627 H1-8 AMN TTC39B GCA STAU2 RABGEF1 HTR2A CAB39L ETV3 COL13A1 ERMN POU3F4 TENT5D LRP1B SMNDC1 TSPAN9 SLC35F1 TMEM132D ALG10B SP1 ERO1A LSM14B ZNF700 SMARCA5 ST18 RFC3 DLG1 CD34 MGLL MYO1E CEP162 LCP2 VAV1 DPP6 ANKRD30A MYCL PPP3R1 TFCP2L1 TENT5C PSAT1 ESRRG GOSR2 RXFP1 REM2 GLYATL1B KCNJ3 SMARCA2 GPRIN2 TKTL2 SMARCD3 SLC23A2 WAPL MYRIP POLE3 REV1 KICS2 MLF2 URB2 RTN4 RNF38 PRLHR FHL1 BCAT1 FOXK1 NID1 CPTP MAF AP3D1 SRGN ACVR2A NRG3 TBX22 SLC18A2 RGS17 CDH5 STK32B UQCR11 SCRG1 BARHL2 BRI3 HS3ST5 NKX2-4 TET3 BUD13 RHOH GBA3 BRS3 ANO10 METTL1 RALGDS PELO CXorf51B IAH1 CCER2 STOM C11orf21 TXNRD1 TENT5A TPTE GLI2 ASXL3 RAPGEF6 TRAPPC6A FBXO33 CYP2B6 LTBP3 SYNC ZSCAN5A NRXN3 PTBP1 BCAP31 FAM13C MNS1 SULF2 PABPC4L WDSUB1 F11 USP25 TNFSF8 EIF3G UBXN4 CHDH PTK2B CXCR6 PROKR1 PEX10 ARAP2 CHST11 PRDM5 TEK HIC1 BTAF1 HUS1B COL9A3 PPP1R18 CD180 PLD1 NRP2 ZC3H12D CPAMD8 CMSS1 CYP2C8 HCCS ZPBP MPP3 ST3GAL4 RAB18 EPC2 SLC24A4 CLEC6A KLHL29 OR8I2 AMER3 WDR81 UGT8 C1orf94 TNIP1 ECRG4 VPS37B RBPMS PPP1R3A NKAP SYNDIG1 SPOCD1 IL2RB CELA3B NIFK FNDC3A GAREM1 PLAAT1 C19orf44 DDB2 OPRM1 DAXX DNAH3 ARHGAP1 MGMT MANF ADH4 RANBP6 CACNA1E DYNAP DPYSL4 PLEKHF1 MPPED2 IQUB PPP2R2C PTPRR MED13L GGTLC2 IFNGR1 ISX UCP3 DTNBP1 TRIM32 AKR1B1 ADAMTS9 PRDM14 ARHGAP24 FAM20A CDCA2 DPT SSX2IP ATP2B4 LSS IDH2 ARMH4 MYL12B DMGDH QDPR SAYSD1 PFDN4 PRP4K CCDC154 CAVIN4 MMP15 RASGRF2 ADAD1 KLRG1 ZNF768 SLC7A10 ASNS NKX2-5 PADI3 CLDN18 CTLA4 PPP1R12A ACADSB EVL RBFOX1 ZMYM5 TACR1 SIRAL2 LYPD1 SEPSECS CENPI NEUROG1 TFAP2C SLAMF1 CCDC81 CARD11 FBXO15 SPIN1 METTL2B CPNE2 ATP8A2 TGIF2 CD164 LRRC74A SNED1 CDCP2 ZBTB20 NPBWR1 FNDC7 CDH18 ZNF621 RRP1 HIVEP1 IL15 SALL3 S100A10 ELF4 CUX2 NMUR2 SMC5 XRN2 PSG6 INSL4 TTC29 ATP2B2 SAMD12 DNMT3A TNC IL19 IMP3 TSHZ2 KIF2B SLC7A14 FOXB1 ZNF703 GRIK3 CEACAM5 PTGDR2 PDE10A PTPN21 ZBTB5 PSMA7 SOBP H2BC11 TRIM56 EEF2K C3orf18 COX7A2L SASH3 KCNK10 MRPL35 PTP4A3 KCTD16 SDK1 C5orf58 ACAN GSPT2 DAB2IP INPP5A GTF3A MGAT4A ETV1 ERP44 OLFM1 NANOS1 MB21D2 FLT1 OPRD1 CD38 LCORL TRIM71 AMIGO3 DRD5 PTGER4 TMEM100 SPARCL1 PGM1 POU2AF3 LARGE1 MAT2B ACOXL APBB2 RHBG STAC GLS RNASEL HSD17B8 FMNL1 C12orf43 APOA1 BCKDHB PTPDC1 TUBA8 HNRNPD AGTPBP1 PLBD1 UNCX TDRD15 CDKL5 TMEM53 MGAT5B GLDN EPS8L3 TEAD1 RBM15 CCDC158 LRMDA HTR4 EPHA6 LOXL4 OR2W3 MTAP EYA4 PALD1 TASL CSMD3 CTIF LYRM9 NEFL UBASH3A SPRYD7 RPRM SLC7A2 KIAA0232 MAPKAP1 TTC34 ELN SORCS1 B4GALNT3 SMIM12 KCNA3 DSC3 KLF15 BCR FBXO27 PIWIL2 ADCYAP1R1 NIBAN3 LIF BNIP2 GIMAP4 SPTAN1 NINL ITGAM BFSP1 TAF1B KBTBD3 PGK1 MARCHF10 GPR137B C1GALT1 LRRFIP1 CRYZ DHX15 NT5DC2 LPAR6 FBXO7 KCNE4 DSP SPRR1A NUP210 DRC9 RAMP3 AQP4 MYO16 SOCS3 AASDH CHST1 MIB2 ABCG5 CKS2 CDK1 CASZ1 CROCC TRIM25 PRR29 GPR132 SEPTIN9 CHL1 KDM4C GORASP2 MLLT10 REP15 COQ2 ZNF250 PDIA5 STIMATE-MUSTN1 POU2F2 SNTB1 PTK2 PRXL2B GABRP PCDHAC1 HECTD1 MAGEB18 ENTPD7 SLC17A8 PAFAH1B2 CTPS1 PRKCI PACS2 FIBIN MTARC2 LIN28A TRPV1 KYAT1 PLG SURF4 LIPG CHD5 ALG11 TG CHD6 EGFR MYO7A DNAJB12 ZFHX4 KIAA1217 LARS1 REST NKX2-2 BCL11B IQGAP1 MPZL3 NCKAP5 SFTPB C17orf67 USP6NL MICAL3 SLC6A3 ZBTB38 COL4A1 MEPE B3GALNT2 UNC5B OTOGL HIP1R SRPK1 JAM2 WNT11 EIF4EBP3 PNOC PNMA1 ZNF804B PTGS1 SYT6 ATP5MG NFX1 CETP RNF19B SCRN2 ATXN7L3B PDE4B CTNND2 PDE3B SLC22A23 TMEM88 HS6ST1 NCALD TAB3 STK25 SOX4 ANO1 EPM2A RIPOR3 NRSN1 OPN1MW2 ERICH1 DCP2 PCDH1 FMO3 SYBU VWA2 IDI1 ICA1 RPS16 SREK1 LYZL2 TMPRSS6 NDRG1 CDH4 ZNF266 FAR2 ZRANB3 TM4SF18 SOD3 CAPN2 ENSA ITM2A PHACTR4 FANCC NCAPG2 BAZ2A COPA NRG1 RAVER1 TMX3 IER5L USPL1 OXER1 TLK2 HACE1 SCAPER GABRR1 WWP1 C11orf96 TMC6 DOK6 KRTAP5-5 CRISPLD2 INSYN2A SKAP2 KRTAP17-1 CCDC179 GSTK1 ACTL8 ANXA11 TNFRSF18 RALYL CDKN1B FNBP1 RBM17 MBNL3 MYLIP RPS6KA2 EXD3 STK24 NCK2 BHLHE40 GSG1L SLC9A9 SNTB2 MAP3K14 KCNIP1 PALM2AKAP2 ERCC1 WDR27 PLXNA1 PDSS2 BCL2 CATSPERD NELL1 PHEX CACNB2 STING1 ODF1 SNORC DERA VCL KCTD15 LPCAT1 STC1 MRGPRX1 RHOF ZFP36L1 PRRX1 TP53I3 CRIP1 SSH1 SPIDR TRAF3IP2 ONECUT1 MAP1LC3C FHOD3 CASK GPR160 ANKRD30B TSPAN2 C1QTNF2 NAA60 NTF3 SMIM23 PPP1CA MINDY3 PHKB SEPTIN7 CSF1 CTH PPP2R2B ADCY1 SALL1 TMEM132B IRF1 ABR SPTLC2 PNRC1 C11orf91 MMS22L TEX28 CST2 BCOR ICE1 PRPF40B PACRG MRPL12 PDCD6IP CRBN SGSH RAD51AP2 ST7 C7 MED28 TMOD3 EGFLAM PARP6 SFMBT2 GPX5 MROH1 CNOT10 LRSAM1 FNBP1L BDKRB1 TRIB1 LRRC30 CUL2 DUSP7 YJU2B ETS1 RAB8A NMBR SLCO1C1 TACC2 PLCZ1 FANCF SPC24 NSMCE3 PXDNL LSM4 UGT2B11 RNF17 PPP2R1B SLC26A5 SNRK OTOL1 TKTL1 AKAP6 DNAJC13 ZNF780B OR2A14 TUT7 SMAD6 SASH1 UGT2B7 LALBA NANOG SOWAHC INPP5D CSPG5 BCL2L14 TCEA2 PHACTR3 WASF2 CCNH RNF112 PPP4R3C BACH2 PLCXD3 TP53I11 PLEKHG4B TBC1D24 RAPGEF5 STEAP4 VWA3B FBN1 FGGY CYRIA NKAIN3 NEDD1 KCNK2 GJA1 MROH5 CYB561 PPP1R17 NPTN MAP4K4 ZNF438 SELENON TMTC2 FRMD3 OXR1 PIM3 STOX2 PNKP SGIP1 MTSS2 LRRC3B WDR45B OR6M1 TMEM114 ADAT2 KAT6B ATP8B4 ZBTB17 DNAH5 ETV5 UGGT2 HIVEP3 ECHDC1 ARFIP1 P2RX2 ALPP NTPCR VAPA MSRB3 CAST AP4S1 HELLS ACER3 CTAGE1 LRRC41 FABP2 FAM107B RIMBP2 SMARCA1 GINS3 OR11H12 POLE4 UBAC1 SSTR4 RXRA NPS BLACAT1 TRAM1 CAPNS1 SYT17 ENAH GAN GBF1 YARS2 RASSF2 FOXJ2 DMRTA2 ZNF18 CPHXL FBRS TLX3 DTNA PCNX1 GAB4 TRAF6 EGR1 ATP5MC1 S100Z APOOL ZHX2 INTS6L GRXCR1 CYP2R1 GALNT17 COG1 EFL1 PLCH2 ST8SIA4 ZNF616 CALB2 SPP2 TMEM38B COL15A1 DPP10 CEP85 OLFML2B GPR180 CDK18 NPB GABRG2 NSMCE2 DUSP2 PRRC1 MAFB ZAP70 SMG6 SHQ1 S1PR3 SV2C TPO TULP4 PAQR3 ETV2 CDK14 SUN5 MYT1L SLC6A2 CHAT CDC42EP3 MGAT5 MELTF POLD3 STAT3 AKAP1 IRF4 SH3D19 CDH2 ACKR3 NPY4R2 DEFB116 CRMP1 APOB TAF4B FAN1 AHR CTRL NPIPA7 FOXN3 MBOAT2 TNFAIP3 CXCR4 EPHB3 SPIRE1 THBS2 SLC35G2 CTTNBP2 LPL CBX8 IFIT1 CNTN5 KLHL32 PLAAT5 RIF1 EPB41L3 MINAR1 GDF3 EPHA4 ASAH2 EBF3 ADGRD1 CHGB DCAF5 GRIK2 DCN OPCML ABI3BP DDX27 BAG6 SSUH2 CPD TMEM132A MAD1L1 NANOS3 HMX1 GJD3 MEF2A CTNNA2 FZD5 OOSP1 ARHGAP23 HTATIP2 DCAF8 NXT1 CORO6 EPHA7 CEP131 DIPK2A WT1 ZCCHC14 IL32 SPCS3 KLHL8 NUP54 PSMG1 B3GNT2 PBX3 SBF2 GXYLT1 FOXP1 SH3PXD2B BRINP1 CLSTN2 TBX3 SAP130 KLF4 ITGB3 CFHR2 PCDH19 SPATC1 SCFD2 ARHGAP39 RNLS KXD1 CD5 THBS1 TPK1 SH2B1 SIX2 CKM POU2F1 SAMD5 NDST4 ATF3 RUNX1 ZBTB7C NRIP1 OXCT2 CSF3R TREM1 CDHR2 RASAL1 MUC19 E2F7 ZSWIM2 DDRGK1 MRGBP ST8SIA5 FBXO32 DMAC1 CDH6 BMPER PROK2 MSX2 LINC02210-CRHR1 TRIM24 GJB6 FURIN TBC1D32 SNX16 HINT1 SCNN1B ACTR3B PODN UCP1 MGAT1 ALDH1B1 NMRK1 NALCN FSHB TCF4 IFNL1 CAMTA1 ANKDD1A FZD1 ZNF395 IGF1 ALDH3A1 TENT5B PHLDB3 FBRSL1 PDGFD SIGLEC12 SPON1 WLS LMOD3 KANK1 ABCB8 PRMT2IP PRKAR1A FNDC9 ROPN1B TNFSF13B NRP1 SLC25A28 SAP30 GOLGA6L2 LILRB5 CALHM5 AKIRIN1 AMZ2 TUNAR STK36 SLC38A8 C2orf42 PLD6 ZNHIT6 NAAA ANKRD55 RIC1 KIF13A NFATC2 GALM TMEM178B ELSPBP1 SORT1 SDC3 GPALPP1 DIP2B MRPS22 ZNG1E LINGO1 SLC31A2 PDZD2 B3GNT6 DUSP5 PTGES ENPP6 PLCL2 VPS4A GPR35 PGAM5 FAM124B KIF26B TGFBR3 SELL FGD5 C15orf62 SPOCK3 DCAF12L2 COCH ANK1 HK2 CYP2F1 EMX1 POFUT2 MED12L KMT2D AP2B1 THTPA PADI2 DENND1B UBR4 ZFPM2 QRICH2 CRHR2 SLN PSMC2 LOXL2 FUT9 TSHZ3 PDLIM1 EPAS1 UQCRFS1 SERPINA12 LRFN2 ZNF133 GPRIN3 KCNE2 ESCO1 NID2 SLC39A10 EPPK1 KLHL1 ZDHHC7 SIPA1L1 SYTL2 PAPPA2 SLC28A3 ACSL6 PPCDC SIGLEC8 DLG2 RAB28 HS3ST1 COL14A1 SLC6A17 ZDHHC15 FSTL3 DENND5A SLC1A2 MED15 DMXL2 TCF20 BARHL1 SMIM31 PLCL1 IQCJ LDLRAD2 TRAF3 NOG MYO18A DNAJC5B PDZD8 THG1L FAM170A SFTPA2 GPAT3 LIG3 PLAT C7orf25 ARHGAP10 MMP17 SHISA6 PDCD1 MED14 ZNF148 KRT3 TBC1D5 CYP3A7 BORCS5 ZNF185 RAPGEF1 PRCP SPTBN1 GBX2 TBATA MTHFD1L NR2E3 CEP112 MPHOSPH8 FAT3 DNAH9 DYNC1I1 SMAP1 CD83 TMPRSS11F UBR2 HSP90AB1 TNS2 ABCD3 REG3A ST3GAL1 KCNIP4 CNTN4 RPTOR MYO18B TTC7B AEBP2 ZFP64 SLC9A8 SYNDIG1L LRATD1 DDX6 CTTN KAT14 CFAP45 SATB1 HIF1A HNRNPH3 BLVRB MTR SPHK2 AASS MKRN1 PRR5L PIEZO2 CLASP1 B3GALNT1 NEIL3 ASAP1 CEP72 CTNNA1 TGFBR2 IL40 NLRC5 ARL13B RGS10 CFAP126 IRF5 CADPS SELENOK LFNG EID3 DDC RHOBTB1 RBBP6 GCNT2 PDS5B DMRTB1 OR8B4 UPK1B SELPLG PKD1L2 ARHGAP29 MPZL1 ABTB3 VAV3 XYLT1 ANK2 IKBKB FER MYO10 ATP13A1 SIAH1 CDS1 GK TMPRSS2 FAM86B2 ANKS1B ADGRB3 NFKBIL1 NAA80 GPC1 TMEM117 ZNF644 TIMP3 NXPH1 TBX18 YPEL2 IL10RA TASOR DPP4 DENND1A GATA4 BCAR3 HNRNPA0 GZF1 MCF2L2 RFPL4B CCL2 TRABD2B ACKR4 KCNQ1 ADCY2 GABBR1 MMP16 BHLHE23 ARHGEF16 DLEC1 CASKIN1 ARHGEF4 LAMB3 PRADC1 ASPA EPS15L1 RHEB WDR5 CPED1 ASXL2 HHLA1 PTN SLC1A6 CRTC1 ARL4A UNC5C DNAH12 FEM1A CDC42SE2 SLC35E3 XPO7 BMAL1 PTEN COX20 FFAR2 OR4D6 GRHL3 SHANK2 MRPL3 CHRNA7 DUSP22 THAP4 WASF1 LGR5 PLB1 BMP2K CD2 PTCRA FOSB FAM193A NAV2 SMYD3 PPFIA3 MRPL28 FHIT C7orf33 ZFAND3 FCRL5 CRYGC PPIL1 FBXO16 ZC3H15 BTBD19 GOLT1A LMX1A TAF5 DHCR24 UPK3A MCTP1 HNF1B C5orf34 ZNF544 POLR2A CKAP4 ANO5 PGM3 PGPEP1 RAG2 ZNF69 ALK MYO1C NDC1 ZNF584 RASA3 GPATCH2 FAM180A ZP4 NUP35 ASCC1 CAAP1 PLK1 LAMA2 IFFO2 RNF180 DAPL1 PPARGC1A VIP ATG10 FAM168B TPM1 DRGX CABLES2 FMN2 CCDC89 ADAM12 NOCT PSPC1 IL6R PDCD4 UBASH3B LRP5 GRM3 FZD3 USP38 CCNG2 XKR9 GLIPR2 DNMBP

Column: EMS137571-supplement-Table_S4.xlsx-Table_S4B-Unnamed_3
Caption: target and Tagmentation (CUT&Tag) in VitD or carrier treated cells (Extended Data Fig.8a and **Table S4**)
Genes (1787): PDE8A THADA XKR9 WNT11 DTHD1 TIMD4 CST7 MYT1L KCNE1 CDC5L GTF2F1 MUC1 HSP90AB1 ABR HMOX2 LOC102724159 NFKB2 MVP TNRC6B TACO1 AUP1 CCND2 GPR183 FAM178B TRMT13 ZNF425 SLC16A7 PNPLA8 BCL6 ATP8A1 IQGAP2 NR3C1 SLC35E2B UBE2L3 CCDC9 ZFTRAF1 PTPN1 LTBP4 TTF2 MTMR2 ZDHHC5 SIPA1L3 VOPP1 DUSP16 DNAH14 ING3 KCNU1 TMEM44 USP37 LRFN3 NAA38 PTEN KLHL26 MAPK13 MGAT1 IDI1 SCYL3 DYNLT2B SQOR KLHL6 CCDC192 SLC67A1 MAFA STAT5A RRAGC PPIB GFI1 LENG1 EML3 U2AF1L4 PGS1 KDSR SLC7A5 PPIF CRYGS FDFT1 SPG7 FBLN7 BIRC3 MAML1 TMCC1 TANC2 ZBTB17 TNFSF14 FZD5 KPNB1 MOSPD3 RORC ZNF571 CCNL1 SORCS1 ZNF331 ARAF RBBP4 C2CD4B ARIH2 SPRED2 UBASH3A NFATC3 ARMC2 PDE4B PIKFYVE GIMAP5 HDGFL2 NCOR1 SLC75A1 DNAJB1 MAOA IFT25 SH3BP1 OSM FNDC9 LYST PRSS27 ATP2A2 ZBTB10 CANT1 IRF2 CD80 GRB7 JPH3 IFNG GMPR RASL11A TSLIG1 CELF1 NBN CSNK1D PDE4A PRKN ARID5B DIS3L NAPA GSTO2 NANS ZNF558 SEH1L LACTB TMEM131 TMPRSS6 MRTFA MVB12A EEF1D TP53I11 LMOD3 RASSF5 SLC25A26 METTL2B TBC1D1 CDK2AP2 JAML TRPC4AP PDE4DIP SLC33A1 ADRA2C LNPEP RIPK1 ZBTB45 HIF1A PCSK5 PLEC NDFIP2 CAPNS1 NUDT14 ACTMAP PNKP SHLD2 UBASH3B CCDC142 NRM VMAC COMMD7 CCN4 KAT6A KIF20A MTFP1 CRELD2 DNAJB12 CREBZF LRRC8B UBE3D C9orf72 KCNH2 IL21R MDFIC TEAD1 DDX59 WDFY2 C6orf62 FSIP1 SLC16A13 GTF2H5 SLC7A14 EXOC2 ARRDC2 PRKD2 GPR135 TSPAN17 TSEN34 MIDN LTB ATF7IP HIPK2 NTAQ1 VPS8 FOXJ2 TMEM131L PHF23 LRRC70 AKT1S1 VILL FUT7 IWS1 DNAJB2 CORO6 AGPAT1 OCSTAMP RCAN3 FOXN3 VRK2 COX7A2L GNA15 ZNF438 FIZ1 IL4R FGD2 ARID5A PBRM1 RPP25 ALDH18A1 IRF2BP1 KIF1B ZNF208 COL6A1 OR11H12 TP53INP2 ANKRD30BL ANK1 FAM135B WIPF1 CCR7 CHRAC1 RIPOR2 CBL BCL11B NFX1 WDR59 PRKAA1 TOMM34 CPEB2 ZNF837 CYP1A1 IGLL5 ASAH2 SALL1 DCAF11 SMAD6 CASC3 CSGALNACT2 RHBDF2 CTDP1 SYTL3 BCR RAPH1 AIP PDGFRL SLC39A10 APOBEC3H DCAF1 TEDC1 TRIM25 SNX2 EDEM3 GFOD1 RARA PLB1 ARHGEF7 FARP2 HNRNPA2B1 GATAD2A COX10 FBXO4 TBX21 HBS1L CYB5B ZNF799 PAAF1 CD28 RGCC LDHA FAM9C CMC1 STK35 RDH14 ETV6 SPATA2L PPP2R3C JMY ZNF395 HNRNPUL1 MAPK11 CDKN1A KAT6B SLA PHYKPL MBP ZNRF2 MCHR1 GGN ARHGAP30 DHFR SNX20 RNF19B MPC2 STBD1 TEX264 FANCE GGPS1 NRG1 DPP6 LSS ADIPOR2 ARL14EP NFKBID MXI1 SLC27A1 LAPTM4A BLM OTUD5 CYP20A1 LAG3 TLN1 DDX3X LPCAT3 ZMYND11 TRAF1 RAPGEF1 DCAF8 NSMCE2 TMEM164 PXYLP1 WNT10A PDCD1 FBXO31 MAP4 PDIA4 SLC43A3 KCNA2 ZFAND3 SERPINA2 DDX5 CLDN23 GLIS3 TSEN15 SELPLG MAP4K4 OST4 TIMM50 RSPH9 SLC35H1 CDC16 SLC25A45 SOCS1 PGM2L1 LSG1 CD55 INSM1 ZFYVE21 ARHGAP8 THG1L PTP4A2 LSM14B CERS2 ELOB RPL36AL KLLN IL1R2 DNAJC21 SEC14L1 CYTH4 USP24 CTBS UBE2S LPIN2 TAF10 DUSP4 ARPC1B CBLC NOS1 TMEM87B SYNGR4 XIRP1 GAB2 GOLM2 SMAD3 MYNN CCDC6 ATP13A4 UBP1 ROR2 TFE3 MIS12 TTLL2 HDIP1 ZAR1L MPDU1 CERS5 DRAM1 GPR132 ZC3H3 ATAD2B HSP90AA1 KAT5 SEC61A2 TRAF3 RAB1A CDC42EP3 SAA2 NMI TTC7B FOSL2 SPHK1 ASXL2 PLEKHF1 PDLIM1 NAA15 SEC63 PLEKHG2 TBR1 EPC2 SMIM3 RCSD1 GDF5 ING5 SNRPD3 PPP1R9B BCL2 FOXB1 SPINT2 PNPLA6 CYTH1 CFL1 LGALS13 ENY2 HTRA4 CDC42SE2 CRK HOXA1 TEN1 CIMIP2B IL6ST TMEM225 LGALS9 EIF1 NAGA INSR LTK ZCCHC24 PCSK1 SHF DERL1 MAPRE1 BRPF1 INTS10 PHF1 CTLA4 CARS2 SFR1 GHITM DOCK10 RPS9 UVSSA MFHAS1 AATF C11orf91 EIF3E AIG1 TMTC2 TULP3 BRF1 ITM2C XYLT1 PHF3 IFT88 DDB2 ITPKB DYRK1B PALD1 ACOX3 SPACDR TM9SF1 IRF1 RAB11FIP1 SCYL1 CENPM TRIM37 ARHGDIA DARS1 CYP27B1 PIM3 CD180 MPP3 KDELR2 ZNF141 PRXL2B ACBD6 ZC3H4 NME9 SPECC1L TNFSF15 OSGEP C10orf105 MRPL4 TRIM65 NOTCH2NLA SMARCC1 SPACA9 DUSP5 SLC11A2 CNST CTBP1 HMGCS1 EZH2 NDUFV2 CIITA PRMT2 BHLHE41 CACNA1E TVP23A NDUFAF3 NREP STAT1 NARF ETF1 MED15 PKM MYO9A SELENON EPS15L1 SPRING1 PSAT1 CEP68 RHEBL1 AAGAB RIN3 EIF5A DLD CD2BP2 SLK TRIM2 SIPA1L2 FNIP2 SUB1 RYBP SH3BP2 GNRH2 SLC22A31 PRKCQ RAB43 ZNF254 BACH1 HEATR1 AOAH PPP2CA TMEM9B BOLA3 ECSIT SMIM14 SIM1 GPATCH2L POFUT4 ZNF181 USP32 TIAM1 POP4 PRDM1 PGAP2 RAB27A SGMS1 ZER1 CRY1 HLA-F ESYT2 VPS26C TIFA PIP4K2A IL36R CARS1 YTHDF1 HDAC7 CD63 ATXN7L1 TARBP2 PTK6 GNG2 MACF1 HABP4 LIPC OTUB2 ZFP36L1 BCL2L14 ALKBH7 GAPDH ARHGAP5 NXPE3 KAT2B CACNA1A GATD3 EPM2AIP1 RALY FAM86B2 MRPS22 FAM168A FAAP20 TNFRSF18 TNFAIP8 LGALS8 HEMK2 ARSA C17orf67 MBNL1 ATG10 DENND4B LRIG1 CIC IFI16 YES1 EEF2KMT ADAM8 CSNK1G3 PGP RS1 IL10 FUNDC1 RSL24D1 SS18 ADD1 RNF31 CPNE2 PLGRKT SCARB1 SERGEF VAPA GCOM1 MAD2L2 CEP97 DHRS7B SLC25A20 PEX14 GPR84 F5 KIAA0319 FKBP1A OR1K1 ANAPC15 VPS37B FYB1 PTGER4 CYBA PARP4 SFXN1 SNAPC2 SRRM1 N4BP2L1 B4GALT5 PACS1 PHACTR2 VDR BORCS5 EFHD2 ANKRD12 GRIN2B CEP170 UMAD1 SLC25A6 PRTFDC1 TMEM185B C6orf132 WWOX MSH6 IL33R DVL2 RBMS3 IKBKB TXNL4B PLAUR TNFRSF10A METRNL GNAI2 CXXC5 IDH1 HIVEP2 MSRA FURIN ABCA1 ALOX5AP PPP2R1A TRDMT1 SLC16A2 RFFL SMAD7 SLC44A2 NRDC FCER1A FLVCR2 VAMP2 KYAT3 TACC3 IL22 MYO18A ULK4 FNDC3A PRRC2A HTR1E ARLN APLP2 PSD MIDEAS DENND4A ASF1B EIF2D GNB5 MDM4 PTPN6 RNF167 APP DUSP6 P2RX7 RELB GNAQ NTF3 ID3 ATG5 TRIM9 ATF7 HSPA8 SMOX CYBC1 CAMK2D EPAS1 KLF9 SLC25A42 SLN POLE4 NFKBIA NAMPT PCBP3 CORO7 RABEPK MPHOSPH8 CAMTA1 SYNJ2 EP400 ZBTB35 TCP11L2 ANKRD33B MAK PREX1 CLEC16A NACC2 AEN GPX4 ITK SMAP2 CSF1 SHQ1 USP22 KCTD21 SEMA6C MAPKAPK2 PDCD10 USP5 DDX23 FAM107B DDX18 AKIRIN1 BATF IRF2BP2 VSTM5 IL6R TBX6 TMPRSS4 RRAS MON1B PXDN STK17A CSF3R CAMSAP1 FNDC3B SUMO1 MKRN1 BRD1 TNFRSF8 SIVA1 NCOA1 RALGDS EHD4 ERCC6 PAG1 SLC25A43 SPATC1L AFAP1 ZNF343 PMVK GIMAP2 PPFIBP2 CD82 TLCD1 MAP3K3 CCDC134 GZMH ZDHHC15 FLYWCH2 SUN5 SLAMF1 ZHX1 TENT4B BACH2 ASXL1 ABHD15 SLC4A5 BAG6 ANKDD1A THRAP3 TMEM191B ZNF473 ATF2 RMC1 IL19 SNX9 DMAC2L TP53BP2 BHLHE40 LRTM2 IQCB1 ALPK2 NBPF10 HACE1 CEBPG LRP10 ZKSCAN5 LYSMD3 SCAF11 BMAL1 XRN1 TMEM123 ADORA2A HBP1 CIDEB SREBF1 CDC37 IL2RA INAFM1 YPEL1 IL1R1 TEX48 KRI1 GAR1 ENPP6 PRKRA VAV1 CEP70 LMNB1 NUP88 ANGEL2 CXCR6 CD2 GOLPH3 IFITM2 ARHGAP45 GNB1L CPAMD8 NDC1 GPR68 WDR81 TRMT6 NEMP2 KSR1 C22orf42 PCGF3 TPM4 JAK1 SERINC5 MIF4GD HOXB4 CLIC5 NCOA3 CMAS SMNDC1 C3orf18 HERC4 MZF1 MRO SUMF2 TIGAR SLC71A1 PPP1R35 INHBB PDCD11 TXNRD1 PHF11 S100PBP TNFSF8 ZNF747 RPS6KA1 PPP1R3F MYBBP1A SRL STIM1 PATL1 STAT4 LY6E LPP NCOA7 KLF11 NDUFB11 ENSA CD53 DRC9 ERCC2 R3HDM4 LINS1 ZNF354C ZC3HAV1 TEX44 CEACAM16 IER2 OXNAD1 BUB3 SSH2 LENG8 NFYA OTULIN NCAPG2 RTF1 CCR5 CEACAM21 BCL3 ABTB3 SLC50A1 CERS6 SMG6 NOLC1 RPS16 IL15RA ADAM19 HNRNPA3 PGBD2 RANGAP1 SLC22A23 PISD STING1 EMC2 NOTCH2 GNB2 NAB1 ADTRP RBX1 MYPOP SGK1 ESR2 INIP TXLNA CTNNB1 URI1 PFKFB3 MAP2K3 ACVR2A KLHL21 ACLY ARSJ LITAF RNF157 RUFY1 FLOT1 MXD4 STT3B ACAA1 TMEM126B ELL UBXN10 GPN1 LTBP3 ELP3 SKIL CLCN4 MCL1 NUBP1 YWHAQ SLC25A22 MED13L SPSB4 MYDGF ACSS2 LDLRAP1 SLX4IP IVNS1ABP BAZ1B FAM177A1 TMC1 ARPC2 LIMD2 SUGCT NBAS PARP6 FOXP1 SMIM7 ZNF398 RGS2 SIL1 HSPA1L PRNP APTX SWT1 AP3M2 TMEM259 PTPN2 THBS1 PLXNA1 TULP1 GRSF1 GRIK3 TMEM191C JMJD7-PLA2G4B JPT1 RNF138 NAIF1 DOT1L KCMF1 PARVB EFCAB8 HIVEP1 RHOU TSEN54 ATG16L1 SERPINB1 SIGLEC15 STARD9 SLC25A37 SAXO6 RBM5 FOXJ1 THTPA AEBP2 JARID2 NABP2 CXCL13 PYCR2 SLC22A5 NAT10 RASGRP1 ARHGEF19 ABLIM1 MYO1G PTDSS2 OTUD4 CD5 CRTC2 KLHL38 TRNAU1AP RUNX1T1 ST8SIA1 GSDMD DHPS ST3GAL1 TM2D2 FAM167A GPR155 STMN3 ZFP36 PXK FGD3 SATB1 TRAPPC10 PRMT5 SLC39A4 CIRBP SF3B6 CCDC47 SPAG4 SH3BP5 APPL2 GSK3A NKAIN1 PDLIM7 FYN PALM2AKAP2 FBXW11 IGF1R OLFM2 CIAO3 MFAP1 RNASEH2C KLF7 ANKRD46 XRN2 EEF2K SUSD3 HNRNPDL SETDB2 SBNO2 HSPD1 SWSAP1 IMPDH1 LMBR1 HELB DNAJC27 CTSB AMZ2 COX17 ATP8B3 MROH6 SP1 MCTP2 CD84 ABCA5 RSU1 JUNB DCAF17 RPS15A ASPRV1 RUMY4 HEXD EIF3G ADRB2 SLC6A6 DRC10 ZMAT4 SLC1A2 SPACA6 LRCH3 ANKRD28 PDYN KCNN4 RGS9 NPTX2 SDC2 NF2 DTX1 FXYD4 RAB8A RNLS SLC9A8 LDHD ANKRD10 MTMR4 ITGB1BP1 CRTAM USP50 MRPS17 ARHGEF5 ZNF281 ANKLE2 YIPF1 HOOK2 TMEM18 NDST2 TRIM4 SLC25A51 FBXO5 ZCCHC2 ARHGDIB CPNE5 ARMC5 BKGD PITPNC1 SPAG7 CNDP2 BICDL1 AWAT1 UQCR11 AP1AR CACNA1D AIM2 MRPL36 KLF10 IL13RA1 ZNF778 MEX3C ALX1 AMFR DSCAML1 ZNF282 UBAC2 KLHDC7B PDCL3 NMRK1 IL12RB2 RXRB RIC1 FBXL12 NANOS3 C2CD4A KLF6 CDK19 ASB7 TRERF1 ADGRE5 SMIM1 TECR SNTB2 HPF1 RAD51AP1 HEMK1 CPSF7 LMNA CCDC83 TINF2 BABAM2 FAM91A1 RABGEF1 GNE STAC RFC2 KIFBP SOCS3 MYEOV MX2 PRKCD ZBTB37 IFNAR1 RNF213 PPP1R18 USP16 KLF13 CTAGE1 PLIN3 ATP6V0E1 EHBP1L1 SSTR3 DTL BATF3 ZNF529 ZNF292 LRRN3 ENO1 DYRK1A LYSMD2 DBNL SERTAD2 LRRC8C ATG101 RNF24 CADM3 KLC2 OR1I1 PTGIS CDX4 BMPR1B BZW1 ZNF200 SH2D3A RPS6KA5 FARS2 ANO10 PDE3B GAL3ST2 RPL11 LDHAL6B TRAPPC11 SLC2A3 TARS1 TAGLN2 RB1CC1 HIKESHI STARD13 IGSF9B EGR2 BANP ZFPM1 TGFBR2 F11R SIGLEC8 MCF2 KCTD6 RPP14 KDM7A RNF144A FUOM JOSD2 FOXN2 MAP1LC3B APPL1 ZNF524 CYCS P4HB LGALSL RAC2 SERPINB6 ZNF267 RPSA COQ10B MYO1C DENND2D PLXNA4 SEC31B ZNF383 GPR55 CXorf58 PDCD1LG2 FAAH2 SRFBP1 SLC25A25 NIFK C6orf89 CLIC6 PRCD TSPAN2 MAST4 HNRNPL GGCT ZNF302 SMPD1 CPNE1 APRT RNF135 NPAS3 VSNL1 MATK HSPH1 VAMP4 TMEM87A UBQLN2 GALNT2 RLIM BPGM KRAS RRP12 IRF9 HIPK3 TRIB1 PIK3R4 SLAMF7 PREP CPNE4 CDHR2 C1GALT1C1 GSTK1 PDE10A LTA TRAF2 PLXND1 SNAP47 NQO2 SUSD6 TAP1 C19orf12 CCDC169 STK4 PRKAG2 LRRFIP1 MYO10 MDGA1 NTAN1 ANXA4 CXCR5 SERTAD1 CGGBP1 RNF19A PPP2R5A ICAM2 TMEM132D DUSP22 IKZF3 CDC42BPG OPA3 MCM6 APOBEC3A_B ANKHD1 FCHO1 ANAPC13 EPHA4 NAPSA SERP2 PCNX1 PTPRJ TCAF2 PFDN6 VPS37C RNF112 ZNF584 LIG1 CMC2 TMEM132B MRFAP1 MTHFD1L CNOT3 MAPK1 SLC39A8 SLC35F2 RASA2 MEF2A TIAM2 SLF2 UBXN8 SEPTIN10 MPP7 PPP6R1 PAGR1 RBPMS FOS ARHGAP12 PLEKHG4B MAP3K8 TEP1 LMX1B ADPGK CCDC70 IL32 GPI HAPSTR1 FASN PABPC1 DEFB107B FKBP5 TMEM8B MRPL54 DRD3 RHOG CFAP126 MYL11 GPRIN2 RAB5B LENG9 NOTCH2NLR SRSF6 PDSS1 RASAL3 IL10RA MPI CARD14 TENT5C DIS3 YWHAG MTM1 ACADVL HAPLN3 FAM90A26 S100A10 EPSTI1 RBM4 SPATA24 STAT5B PFN1 CDH1 CBLB MANF PELI3 ERCC1 KCNT1 GRAMD4 IKZF1 PHYH MLPH PGK1 TMEM53 DGAT2 LGSN RAB40C FARSB RBM38 PAXX ZNF346 CDC50B GBP5 RNPEPL1 DNLZ S100A2 ZFYVE28 SHISAL2A UBE2T RIOK1 MAN1C1 GRK6 ZNF44 KLF16 MEPCE DENND1B AKR1B1 CKS1B TM4SF20 LRP12 RPS19 BCAT1 ISG20L2 ACTR3B CNOT12 MRPL14 KCTD18 CCR3 GARIN3 GPR137 NTMT1 RBM17 SOD2 CCDC32 CAP1 NTSR1 SPMIP6 FAM53A MEAK7 ZNF410 GLRX TSHZ2 TAB2 UFL1 TXN LGALS14 PHLDA1 NOSIP MAT2B PPP6R3 MNT EGLN3 PTK2B BMP2K TMC6 SF1 ZNF487 PLD6 IRF7 IRGQ PPP2R5C MICAL2 PACS2 AKAP13 INSIG1 EOLA1 TXNDC5 GRAMD1A BACC1 SMG1 ITPRIPL1 DBN1 RNF166 TGFB1 TLNRD1 PSMD8 ZNF460 SIN3A TNFAIP3 PAFAH1B3 GABPA MAL H4C16 MPND GPAT4 ZNF414 NLK ACVR1C DPAGT1 NOS2 SETBP1 ITGAE IL4I1 MTSS1 EBI3 ZPBP2 GYS1 KIF13B TC2N RPL28 FASLG FHOD1 HPCAL1 ZCCHC14 BCAR3 SERBP1 ZNF706 JMJD1C ACTR3 IL24 SMG9 CDK6 MYB ZNF101 EPS8L3 RGS3 SH2D3C ADRM1 C11orf96 KIF2A NCF4 ACTR1B CARD19 TACR2 TPH1 CACNB3 ZBED4 VMP1 EGR3 TRPT1 SACK1D SLC27A3 IFNGR1 PSMG1 COL18A1 IRF4 CSK POLE2 SEMA4B RANBP2 NAXD CUX2 RUNX2 TENT4A ARSG C1QBP MTHFS ZNF446 RAB11B GALM ARHGAP18 TMEM140 SPSB1 RFTN1 ACAT2 ICAM1 FYCO1 MZB1 CHAMP1 ZNF444 CTH NFE2L2 IL2RB EGLN2 JAK3 STAT2 USP3 CACYBP RBL2 SIRT2 FCHSD2 SRF TESK1 BTBD19 POLD1 DDIT3 KHSRP GLI3 PLEKHO2 ELMO2 JUN TUBA8 CCDC120 CD247 PPM1M DENND3 GZMB AKNA CCR4 PIM2 TNFRSF1A CDC27 CRYBG1 GPCPD1 ZBED5 SLC22A4 LCP2 GGA1 CARMIL3 APEH NGRN CISH EXOC6 FKBP11 NOTCH1 FAM89A SMDT1 OTP RUMY3 SLC20A2 TFEB CREM MROH5 NPHP4 RUNX3 PPP4R3A IPO5 HIVEP3 ADAP1 SUPT3H PRKCH RAP1GAP ZNF700 FLYWCH1 MAF PPP1CB CREBRF CASP9 LIMS1 EVL STAT3 UBE2J1 CMKLR1 RHOF ALKBH5 SARAF TGFBR1 OR10AD1 SIPA1L1 THNSL1 CXCR4 CD86 BCL10 SIK3 C2orf42 PLK3 ZNF592 EPG5 CCM2 ARHGAP11A DIMT1 UBE2H MTRF1L NFATC2 AKT3 FNBP4 RHOH CEACAM1 METAP1 KDM6B DUSP2 ATOSB TNIP2 TIPARP COMMD9 TPK1 BSPRY NDRG1 EGR1 RUNX1 ZNF564 DUSP10 DDIT4 PLCL2 CDYL ZBTB32 ATP13A3 RSRP1 COL6A3 RNF145 NFKBIZ H3-3B CYP2F1 REXO1 UBALD2 TSPAN5 CD6 GALNT10 STOM POLR2J3 NOTCH2NLC DYNLRB2 BBS12 DNPEP CRTC3 CASP8 CELF2 ATOX1 RABGAP1 RAB14 PSMD12 SURF4 CORO1C AGTPBP1 GLDC TRAF3IP2 LEMD2 SPTBN1 KANTR CAPZB PYGB NFE2L1 CEBPZ TSGA10 ZFAND2A SMIM20 SART3 IPO4 PDP2 ELL2 PTPN14 TRIM10 SORL1 MAPKAPK3 RAB3A
